Gene lists read by software from the paper's tables and supplementary files (Rummagene). Names were converted to human gene symbols, whatever the organism studied; row order is not kept.

Genes (664): A1CF, AADAC, ABCC3, ABHD10, ABHD18, ABI2, ACADM, ACAP2, ADCYAP1, ADGRL2, ADORA2A, AGPAT5, AK8, AKAIN1, AKAP10, AKAP12, AKAP7, AKAP9, AKR1B10, AKR1C3, AKR7A3, ALB, ALCAM, ALDOB, ALOX5, AMIGO2, AMN1, AMOTL2, AMY2A, AMY2B, AMZ2, ANKRD12, ANKRD27, ANPEP, ANXA2, ANXA3, ANXA4, ANXA9, AP1S2, AP3B1, APCDD1L, APLP2, APOBEC3C, APPL1, AQP1, AQP8, AQR, ARHGDIB, ARHGEF3, ARID4B, ARL2BP, ARL6IP6, ARL8B, ARRDC4, ARX, ASB7, ASCC3, ASPH, ASXL2, ASXL3, ATF7IP, ATG12, ATG7, ATL2, ATP2A3, AZGP1, AZIN2, B3GALT2, BACE1, BANK1, BAZ2B, BBX, BCAT1, BCHE, BCL10, BDKRB2, BICC1, BLTP1, BMP5, BNIP2, BPGM, BPTF, BRD8, BRWD1, BSCL2, BTBD3, C11orf24, C11orf58, C1GALT1, C1orf35, C21orf58, C22orf42, C6orf89, C9orf78, CA12, CA2, CABLES1, CACNA2D1, CACUL1, CADM1, CAMK2D, CAMK2G, CAPN13, CARTPT, CASR, CAV2, CAVIN1, CBLN4, CBS, CBX1, CCDC126, CCN1, CCN2, CCND1, CD36, CD72, CD74, CDC27, CDC50A, CDH17, CDH18, CDK5R1, CDKN2B, CDS2, CEL, CELA2A, CELA3A, CELA3B, CEP170, CERCAM, CFTR, CGRRF1, CHID1, CHRM3, CIAO1, CIROZ, CIZ1, CLDN1, CLMN, CLPS, CLU, CMSS1, CNTN4, COA5, COL18A1, COPS5, COQ6, CORO2A, COX10, COXFA4L3, CPA1, CPA2, CPB1, CPVL, CREM, CSDE1, CTDSP1, CTNNAL1, CTRB1, CTRB2, CTRC, CTRL, CTSH, CTSV, CUL3, CUZD1, CWC22, CXADR, CXCL1, CXCL17, CXCL6, CYP2U1, CYYR1, DAB2, DCDC2, DDX46, DDX59, DEFB1, DHX15, DLK1, DNASE2, DPEP1, DPP4, DPP8, DRC8, DUOX2, DUOXA2, DYNC1H1, DYNC1I2, ECE2, EDARADD, EDN1, EFCAB14, EFEMP1, EFHD2, EGFL7, EIF2B4, ELL2, ELMO1, ELOVL4, ENPP4, ENTPD2, ENTPD3, EPC1, EPG5, EPHX2, ERMARD, ERO1B, ERP27, ETFDH, ETS2, ETV1, ETV5, EXTL2, F10, F5, FADS2, FAM110B, FAM13C, FAM222A, FAM76A, FANCC, FAP, FFAR1, FGF12, FGFR4, FGL1, FMNL3, FOSL1, FRZB, FSTL1, FSTL3, FSTL5, FXYD2, FXYD5, GABPB1, GABRB3, GADD45G, GALNT7, GAS2, GAS6, GASK1B, GC, GCC1, GCG, GGH, GLS, GMNN, GNAS, GNG11, GNL3, GP2, GPATCH2L, GPM6A, GPR119, GPSM1, GPT2, GREM1, GRIA3, GSTA1, GSTA2, GSTM4, GUSB, GXYLT1, GYG1, GYPC, HABP4, HAMP, HEMK2, HIGD1A, HMGB2, HNRNPA0, HNRNPA3, HPGD, HPS1, HSD17B14, HSD17B2, HSPB8, HSPD1, HTR1F, IAPP, ID4, IDI1, IFI16, IFITM1, IFITM2, IFT74, IGF2, IL32, INPP5A, INS, IQCK, IRX2, ISG20L2, ITFG2, ITGA5, ITGB6, ITM2A, ITPK1, ITPR1, JAM2, JAM3, KANK1, KCNJ15, KCNMA1, KCTD14, KIAA1958, KIF3A, KL, KLHDC8A, KLHL41, KLK1, KPNA6, KRT40, KRT7, LAD1, LAMB3, LEPR, LGALS2, LGALS4, LGMN, LITAF, LLGL2, LOXL4, LRATD1, LRFN5, LRRC10B, LRRC8A, LRRTM3, LSM12, LUC7L3, LYZ, MAFA, MALL, MAN1C1, MAP3K12, MAPRE2, MARCKSL1, MARK4, MAT1A, MATN2, MBOAT2, MCOLN3, MCPH1, MDN1, MEIS2, METTL15, METTL18, METTL25B, MEX3C, MFGE8, MFNG, MFSD11, MGST1, MIER1, MLLT11, MMACHC, MMP7, MOB1B, MRAP2, MTHFD2L, MTRF1L, MTRFR, MTSS1, MUC1, MUC6, MXRA7, MYBPHL, MYCBP, MYL9, NAA20, NCDN, NCEH1, NCKAP1, NDFIP2, NECAB1, NEURL3, NFATC3, NFKBIA, NIBAN1, NKX6-1, NKX6-3, NMRK1, NOL4L, NPFFR2, NPTX2, NRCAM, NSL1, NT5E, NTPCR, NTRK2, NUAK2, NUFIP2, NUP54, NUPR1, OGT, OSBPL10, OXLD1, OXR1, PALLD, PAM, PANK3, PAPOLG, PAX6, PCM1, PCP4, PCSK1, PDE3A, PDE4D, PDE4DIP, PDIA2, PDLIM3, PFKFB2, PGR, PHF3, PHTF2, PIGV, PIK3IP1, PLA2G1B, PLAAT3, PLCE1, PLEKHA5, PLOD2, PLPP2, PLPP5, PLTP, PMM1, PNISR, PNLIP, PNLIPRP1, PNLIPRP2, PNPLA4, POLR2A, POPDC3, PPIF, PPP2CA, PPP2R3C, PPP4R3A, PPY, PRG4, PRKACB, PRKCE, PRKCH, PROM1, PRR7, PRSS3, PSAT1, PSTK, PTGR1, PTPN2, PTPN4, PXK, RAB3C, RABGGTB, RAD51C, RADX, RALB, RAMP2, RAP1B, RAPH1, RARRES2, RASA4, RASA4B, RASGRF1, RBM34, RBM4B, RBM7, RBP4, RCAN1, REG1A, REG1B, REG3A, REG3G, RFX3, RGS16, RHOT2, RHPN2, RIPK2, RLIM, RMDN1, RNASE1, RNF130, RNF19A, RNF19B, RNF220, ROBO2, RORA, RPGRIP1L, RRAGB, RSAD2, RSL1D1, RTCB, S100A14, SALL2, SAMD3, SAMD8, SCD5, SCG2, SCGB2A1, SDC4, SEC24C, SEMA3E, SEMA5A, SEPTIN2, SERGEF, SERINC3, SERPINA4, SERPINA5, SERPING1, SERPINI2, SERTM1, SESN3, SETD2, SFRP5, SFTPA1, SGCB, SGCZ, SGK1, SGK3, SH3BP2, SHISA6, SHISAL2B, SIAH1, SKIL, SLC12A2, SLC19A1, SLC25A34, SLC25A37, SLC2A3, SLC2A8, SLC30A8, SLC38A4, SLC38A5, SLC39A5, SLC43A1, SLC43A2, SLC44A2, SLC4A10, SLC6A4, SLC9D1, SLF2, SLITRK6, SMAD5, SMAP2, SMIM24, SMPDL3A, SNU13, SNW1, SNX13, SNX14, SOCS2, SORL1, SORT1, SP100, SPATC1L, SPCS1, SPINK1, SPOCK1, SPOCK3, SPP1, SRBD1, SRD5A1, SREK1, SSR1, SST, STAG1, STARD3, STAT4, STEAP2, STING1, STK38L, STMN2, SUSD4, SYCN, SYNE2, SYT13, TANC2, TAX1BP1, TBC1D30, TBCC, TDP1, TDRP, TENT5A, TERF2IP, TESC, TFPI2, TGFBR2, THSD7A, TIFA, TINAGL1, TLE1, TMEM37, TMEM39B, TMEM45B, TMEM47, TMEM53, TMEM87B, TMEM97, TMPRSS2, TNFAIP2, TNFRSF14, TOP3B, TOR1AIP2, TOR1B, TP53BP2, TPBG, TPD52L1, TPGS2, TPH1, TPM1, TPST2, TRIB2, TRO, TRPV6, TSPAN1, TSPAN8, TTC39A, TTR, TULP4, UBQLN1, UGDH, UGT2A3, UNC80, UPK1B, UQCC1, USP1, USP16, USP45, USP48, USP7, USP9Y, UTP14C, VAT1L, VCPIP1, VGF, VPS18, VTCN1, WDR19, WDR37, WIPI2, WNT4, WSB1, WSCD2, WWTR1, XKR7, XPNPEP3, XPR1, YBX3, YIPF2, YPEL5, ZCWPW1, ZDHHC9, ZFAND2A, ZNF16, ZNF195, ZNF263, ZNF397, ZNF441, ZNF516, ZNF564, ZNF565, ZNF583, ZNF776, ZNF83
Column: EMBR-17-178-s007.xlsx-topSpecific100-Ensemble_gene_ID
Caption: specific expression patterns were identified (Fig EV4 and Appendix Fig S4, Datasets EV4 and **EV5**)  Dataset EV5  Click here for additional data file

Genes (677): A1CF, AADAC, ABCC3, ABHD10, ABHD18, ABI2, ACADM, ACAP2, ADCYAP1, ADGRL2, ADORA2A, AGPAT5, AK8, AKAIN1, AKAP10, AKAP12, AKAP7, AKAP9, AKR1B10, AKR1C1, AKR1C2, AKR1C3, AKR7A3, ALB, ALCAM, ALDOB, ALOX5, AMIGO2, AMN1, AMOTL2, AMY2A, AMY2B, AMZ2, ANKRD12, ANKRD27, ANPEP, ANXA2, ANXA3, ANXA4, ANXA9, AP1S2, AP3B1, APCDD1L, APLP2, APOBEC3C, APPL1, AQP1, AQP8, AQR, ARHGDIB, ARHGEF3, ARID4B, ARL2BP, ARL6IP6, ARL8B, ARRDC4, ARX, ASB7, ASCC3, ASPH, ASXL2, ASXL3, ATF7IP, ATG12, ATG7, ATL2, ATP2A3, AZGP1, B3GALT2, BACE1, BANK1, BAZ2B, BBX, BCAT1, BCHE, BCL10, BDKRB2, BICC1, BLTP1, BMP5, BNIP2, BPGM, BPTF, BRD8, BRWD1, BSCL2, BTBD3, C11orf24, C11orf58, C1GALT1, C1orf35, C21orf58, C22orf42, C4B, C6orf89, C9orf78, CA12, CA2, CABLES1, CACNA2D1, CACUL1, CADM1, CAMK2D, CAMK2G, CAPN13, CARTPT, CASR, CAV2, CAVIN1, CBLN4, CBS, CBX1, CCDC126, CCN1, CCN2, CCND1, CD36, CD72, CD74, CDC27, CDC50A, CDH17, CDH18, CDK5R1, CDKN2B, CDS2, CEL, CELA2A, CELA3A, CELA3B, CEP170, CERCAM, CFTR, CGRRF1, CHID1, CHRM3, CIAO1, CIROZ, CIZ1, CLDN1, CLMN, CLPS, CLU, CMSS1, CNTN4, COA5, COL18A1, COPS5, COQ6, CORO2A, COX10, COXFA4L3, CPA1, CPA2, CPB1, CPVL, CREM, CSDE1, CTDSP1, CTNNAL1, CTRB1, CTRB2, CTRC, CTRL, CTSH, CTSV, CUL3, CUZD1, CWC22, CXADR, CXCL1, CXCL17, CXCL6, CYP2U1, CYYR1, DAB2, DCDC2, DDX46, DDX59, DEFB1, DHX15, DLK1, DNASE2, DPEP1, DPP4, DPP8, DRC8, DUOX2, DUOXA2, DYNC1H1, DYNC1I2, ECE2, EDARADD, EDN1, EFCAB14, EFEMP1, EFHD2, EGFL7, EIF2B4, ELL2, ELMO1, ELOVL4, ENPP4, ENTPD2, ENTPD3, EPC1, EPG5, EPHX2, ERMARD, ERO1B, ERP27, ETFDH, ETS2, ETV1, ETV5, EXTL2, F10, F5, FADS2, FAM110B, FAM13C, FAM222A, FAM76A, FANCC, FAP, FFAR1, FGF12, FGFR4, FGL1, FLNA, FMNL3, FOSL1, FRZB, FSTL1, FSTL3, FSTL5, FXYD2, FXYD5, G6PC2, GABPB1, GABRB3, GADD45G, GALNT7, GAS2, GAS6, GASK1B, GC, GCC1, GCG, GGH, GLS, GMNN, GNAS, GNG11, GNL3, GP2, GPATCH2L, GPM6A, GPR119, GPSM1, GPT2, GREM1, GRIA3, GSTA1, GSTA2, GSTM4, GUSB, GXYLT1, GYG1, GYPC, HABP4, HAMP, HEMK2, HIGD1A, HMGB2, HMGB3, HNRNPA0, HNRNPA3, HPGD, HPS1, HSD17B14, HSD17B2, HSPB8, HSPD1, HTR1F, IAPP, ID4, IDI1, IFI16, IFITM1, IFITM2, IFT74, IGF2, IL32, INPP5A, INS, IQCK, IRX2, ISG20L2, ITFG2, ITGA5, ITGB6, ITM2A, ITPK1, ITPR1, JAM2, JAM3, KANK1, KCNJ15, KCNMA1, KCTD14, KIAA1958, KIF3A, KL, KLHDC8A, KLHL41, KLK1, KPNA6, KRT40, KRT7, LAD1, LAMB3, LEPR, LGALS2, LGALS4, LGMN, LITAF, LLGL2, LOXL4, LRATD1, LRFN5, LRRC10B, LRRC8A, LRRTM3, LSM12, LUC7L3, LYZ, MAFA, MALL, MAN1C1, MAP3K12, MAPRE2, MARCHF8, MARCKSL1, MARK4, MAT1A, MATN2, MBOAT2, MCOLN3, MCPH1, MDN1, MEIS2, METTL15, METTL18, METTL25B, MEX3C, MFGE8, MFNG, MFSD11, MGST1, MIER1, MLLT11, MMACHC, MMP7, MOB1B, MRAP2, MRC1, MTHFD2L, MTRF1L, MTRFR, MTSS1, MUC1, MUC6, MXRA7, MYBPHL, MYCBP, MYL9, NAA20, NCDN, NCEH1, NCKAP1, NDFIP2, NECAB1, NEURL3, NFATC3, NFKBIA, NIBAN1, NKX6-1, NKX6-3, NMRK1, NOL4L, NPFFR2, NPTX2, NRCAM, NSL1, NT5E, NTPCR, NTRK2, NUAK2, NUFIP2, NUP54, NUPR1, OGT, OSBPL10, OXLD1, OXR1, PALLD, PAM, PANK3, PAPOLG, PAX6, PCM1, PCP4, PCSK1, PDE3A, PDE4D, PDE4DIP, PDIA2, PDLIM3, PDZK1, PFKFB2, PGR, PHF3, PHTF2, PIGV, PIK3IP1, PLA2G1B, PLAAT3, PLCE1, PLEKHA5, PLOD2, PLPP2, PLPP5, PLTP, PMM1, PNISR, PNLIP, PNLIPRP1, PNLIPRP2, PNPLA4, POLR2A, POPDC3, PPIF, PPP2CA, PPP2R3C, PPP4R3A, PPY, PRG4, PRKACB, PRKCE, PRKCH, PROM1, PRR7, PRSS1, PRSS2, PRSS3, PSAT1, PSTK, PTGR1, PTPN2, PTPN4, PXK, RAB3C, RABGGTB, RAD51C, RADX, RALB, RAMP2, RAP1B, RAPH1, RARRES2, RASA4, RASA4B, RASGRF1, RBM34, RBM4B, RBM7, RBP4, RCAN1, REG1A, REG1B, REG3A, REG3G, RFX3, RGS16, RHOT2, RHPN2, RIPK2, RLIM, RMDN1, RNASE1, RNF130, RNF19A, RNF19B, RNF220, ROBO2, RORA, RPGRIP1L, RRAGB, RSAD2, RSL1D1, RTCB, S100A14, SALL2, SAMD3, SAMD8, SCD5, SCG2, SCGB2A1, SDC4, SEC24C, SEMA3E, SEMA5A, SERGEF, SERINC3, SERPINA4, SERPINA5, SERPING1, SERPINI2, SERTM1, SESN3, SETD2, SFRP5, SFTPA1, SGCB, SGCZ, SGK1, SGK3, SH3BP2, SHISA6, SHISAL2B, SIAH1, SKIL, SLC12A2, SLC19A1, SLC25A34, SLC25A37, SLC2A3, SLC2A8, SLC30A8, SLC38A4, SLC38A5, SLC39A5, SLC43A1, SLC43A2, SLC44A2, SLC44A4, SLC4A10, SLC6A4, SLC9D1, SLF2, SLITRK6, SMAD5, SMAP2, SMIM24, SMPDL3A, SNU13, SNW1, SNX13, SNX14, SOCS2, SOD2, SORL1, SORT1, SP100, SPATC1L, SPCS1, SPINK1, SPOCK1, SPOCK3, SPP1, SRBD1, SRD5A1, SREK1, SSR1, SST, STAG1, STARD3, STAT4, STEAP2, STING1, STK38L, STMN2, SUSD4, SYCN, SYNE2, SYT13, TANC2, TAX1BP1, TBC1D30, TBCC, TDP1, TDRP, TENT5A, TERF2IP, TESC, TFPI2, TGFBR2, THSD7A, TIFA, TINAGL1, TLE1, TMEM236, TMEM37, TMEM39B, TMEM45B, TMEM47, TMEM53, TMEM87B, TMEM97, TMPRSS2, TNFAIP2, TNFRSF14, TOP3B, TOR1AIP2, TOR1B, TP53BP2, TPBG, TPD52L1, TPGS2, TPH1, TPM1, TPST2, TRIB2, TRO, TRPV6, TSPAN1, TSPAN8, TTC39A, TTR, TULP4, UBQLN1, UGDH, UGT2A3, UNC80, UPK1B, UQCC1, USP1, USP16, USP45, USP48, USP7, USP9Y, UTP14C, VAT1L, VCPIP1, VGF, VPS18, VTCN1, WDR19, WDR37, WIPI2, WNT4, WSB1, WSCD2, WWTR1, XKR7, XPNPEP3, XPR1, YBX3, YIPF2, YPEL5, ZCWPW1, ZDHHC9, ZFAND2A, ZNF16, ZNF195, ZNF263, ZNF397, ZNF430, ZNF441, ZNF516, ZNF564, ZNF565, ZNF583, ZNF776, ZNF83
Column: EMBR-17-178-s007.xlsx-topSpecific100-Gene_name
Caption: specific expression patterns were identified (Fig EV4 and Appendix Fig S4, Datasets EV4 and **EV5**)  Dataset EV5  Click here for additional data file

Genes (192): ABCC8, ADORA2A, ALCAM, ALOX5, AP3B1, APEH, APLP2, APOH, ARRDC4, ARX, ASF1A, ASXL3, ATP2A3, BLVRB, BMP5, BTG2, C2CD4B, CACNA1H, CADM1, CASR, CBFB, CCDC50, CD24, CD36, CD72, CDIPT, CDK5R1, CERCAM, CIROZ, CLCN3, COTL1, CWC15, CYP2U1, CYYR1, DHRS2, DLK1, DPP4, DTD1, EDIL3, EIF4A2, ELL2, ELMO1, ENPP4, ENTPD3, EPHX2, ERLEC1, ERO1B, ETNK1, F10, FABP5, FAM110B, FAM219B, FAM222A, FAP, FXYD2, FXYD3, FXYD5, FXYD6, G6PC2, GAD2, GC, GCG, GCH1, GLP1R, GLS, GNAI1, GNAS, GPR119, GPSM1, GPX3, GREM1, GSN, HADH, HEBP1, HLA-B, HLA-E, HSBP1, IAPP, IGF2, IGFBP2, INS, KCNJ8, KCTD12, KLF6, KLHL41, LDHA, LDHB, LIPH, LOXL4, LRATD1, LRRTM3, MAFA, MBOAT2, MBOAT4, ME1, METTL25B, MRAP2, MRC1, MUC13, MYH10, MYO10, NKX6-1, NPNT, NPTX2, PAFAH1B3, PALLD, PAPPA2, PCSK1, PDX1, PEG10, PFKFB2, PIGS, PIGV, PIPOX, PLAAT3, PLCE1, PLIN2, PLIN3, POPDC3, PPP2R2B, PRMT2, PRSS23, PTP4A3, QSOX1, RAB3C, RAPH1, RASA4, RASA4B, RBP4, REEP5, RGS16, RGS4, RNASE4, RNF6, RSAD2, S100A10, SALL2, SAMD11, SCD5, SEMA5A, SERPINA1, SERPINE2, SESN2, SGCB, SH3RF1, SLC25A33, SLC38A4, SLC39A14, SLC7A2, SMIM24, SMOC1, SNRNP25, SNX27, SNX5, SOCS2, SORL1, SORT1, SPINK1, SPTSSB, SREBF1, SRSF10, SSX2IP, SYT13, TBCC, TCN2, TENT5A, TM4SF4, TMBIM6, TMED6, TMEM176A, TMEM176B, TMEM236, TMEM37, TMEM86B, TNFRSF11A, TOM1L1, TSPAN1, TSPAN13, TSPAN15, TTR, TUBB2A, TXNDC11, UBE2B, UGT8, VAT1L, VIM, VWA5A, WRAP73, WSCD2, ZC3H3, ZFP36, ZNF571
Column: EMBR-17-178-s006.xlsx-human_top100-Ensemble_gene_ID; EMBR-17-178-s006.xlsx-human_top100-Gene_name
Caption: genes with highly specific expression patterns were identified (Fig EV4 and Appendix Fig S4, **Datasets EV4**)  Dataset EV4  Click here for additional data file

Paper: PMC4784001
